Paper: PMC5651156
Source: Rummagene, which extracts columns of genes from supplementary tables. Genes are given as human symbols even where the study used another organism, and not in the table's order.

Column: 7525179.f2.xls-Sheet1-Gene
Genes (200): ABCG2, ACACA, ACHE, ACP3, ADH1C, ADRA1A, ADRA1B, ADRA1D, ADRA2A, ADRA2B, ADRA2C, ADRB1, ADRB2, AHR, AHSA1, AKR1B1, AKT1, ALDH3A1, ALOX5, AR, BAX, BCL2, BCL2L1, BIRC5, BMPR2, CACNA1S, CALM1, CASP3, CASP8, CASP9, CAV1, CCL2, CCNA2, CCNB1, CCND1, CD40LG, CDK1, CDK2, CHEK1, CHEK2, CHRM1, CHRM2, CHRM3, CHRM4, CHRM5, CHRNA7, CHUK, CLDN4, COL1A1, COL3A1, CRH, CRP, CTRB1, CTSD, CXCL10, CXCL2, CXCL8, CYP1A1, CYP1A2, CYP1B1, CYP3A4, DCAF5, DIO1, DPP4, DRD2, DRD3, DRD5, DUOX2, E2F1, E2F2, EGF, EGFR, EIF6, ERBB2, ERBB3, ESR1, ESR2, F10, F3, F7, FOS, GABBR1, GABRA3, GJA1, GJB1, GNRH1, GNRHR, GRIN2D, GRM1, GRM5, GSTM1, GSTM2, GSTP1, HAS2, HERC5, HIF1A, HK2, HMOX1, HSPA5, HSPB1, HTR1B, HTR2A, HTR2C, HTR3A, ICAM1, IFNG, IGF2, IGFBP3, IL10, IL1A, IL1B, IL2, IL6, INSR, JUN, KCNH2, KCNMA1, KDR, LTA4H, MAOA, MAOB, MAPK1, MAPK14, MGAM, MMP1, MMP2, MMP3, MMP9, MPO, MYC, NCF1, NCOA1, NCOA2, NFE2L2, NFKBIA, NKX3-1, NOS2, NOS3, NPEPPS, NQO1, NR1I2, NR1I3, NR3C2, ODC1, OPRD1, OPRM1, PARP1, PCOLCE, PDE10A, PDE3A, PDE4D, PGR, PIK3CA, PIM1, PLAT, PLAU, PON1, POR, PPARA, PPARD, PPARG, PRKACA, PRKCA, PRKCB, PRSS1, PSMD3, PTEN, PTGER3, PTGS1, PTGS2, PTPN1, RAF1, RASA1, RASSF1, RB1, RUNX1T1, RUNX2, RXRA, RXRB, SCN5A, SELE, SERPINE1, SLC2A4, SLC6A2, SLC6A3, SLC6A4, SOD1, SPP1, STAT1, SULT1E1, TGFB1, THBD, TNF, TOP1, TOP2A, TP53, VCAM1, VCP, VEGFA, XDH

Column: ECAM2017-7525179.nxml--Gene_name
Caption: targets were mapped to the TTD. Finally, 21 targets associated with dysmenorrhea were reserved (**Table 4**)  Information on 21 potential targetsPTGS2SCN5ACHRM3CHRM1CHRM4OPRD1OPRM1MAPK14ADRA2ACHRM2ADRA2BDRD2GABBR1GRM5GRM1AKR1B1MAOBTNFCDK1MAOACHRNA7
Genes (21): ADRA2A, ADRA2B, AKR1B1, CDK1, CHRM1, CHRM2, CHRM3, CHRM4, CHRNA7, DRD2, GABBR1, GRM1, GRM5, MAOA, MAOB, MAPK14, OPRD1, OPRM1, PTGS2, SCN5A, TNF
